Paper: PMC3014385
Gene lists read by software from the paper's tables and supplementary files (Rummagene). Names were converted to human gene symbols, whatever the organism studied; row order is not kept.

Column: v1.xml--Gene_symbol
Genes (78): ACSL1, ADPRH, AKIP1, AQP9, ARHGAP26, ATP5IF1, B3GALT6, CA4, CAMK1G, CASP4, CASP5, CBFA2T2, CBY1, CDC20, CHD1L, CKAP4, CRYGS, CXCL16, DCAF4, DYSF, EML4, ENTPD1, FCGR2A, FCGR3B, FFAR2, FN3KRP, GADD45A, GK, GSK3B, HELZ2, HOXC10, INPP5F, INSR, IRAG1, IRF2BPL, IRF7, KCNJ15, KIAA1191, KMT2C, LACTB, LONP1, LSS, MSI2, MX2, NACC2, NIBAN1, NOB1, NPL, NTNG2, PADI4, PEX19, PPP1R12C, RAB24, RFC1, RSAD1, SERGEF, SERPING1, SIDT1, SLC2A3, SP110, SSH1, STAT1, SYTL2, TCTN3, TLR4, TLR5, TMEM106C, TMEM116, TMEM42, TMEM50B, TMEM88, TNFSF13B, TRIM10, WDR36, WDR91, ZKSCAN3, ZNF419, ZNF438
